Paper: PMC12569161
Source: Rummagene, which extracts columns of genes from supplementary tables. Genes are given as human symbols even where the study used another organism, and not in the table's order.

Column: 41598_2025_Article_25650.nxml-Table1-Gene
Genes (11): GAPDH, SOX2, ACTB, WT1, VIM, HPRT1, CTSL, INF2, NANOG, SYNPO, MAFB
